Paper: PMC12145936
Source: Rummagene, which extracts columns of genes from supplementary tables. Genes are given as human symbols even where the study used another organism, and not in the table's order.

Column: 7107888.f2.docx-0-MCC
Genes (30): BCL10, BCL2A1, BCL2L11, BHLHE40, CCR2, CCR7, CD2, CD8A, CRYAB, DUSP4, DUSP6, EPHA2, FKBP5, HLA-B, ID2, KLF4, MAP2K3, MCL1, NR4A2, PRDM1, RIPK2, RXRA, SPRY2, SPRY4, TNFRSF10B, TUBA1A, TXNRD1, UBC, UBE2V1, WEE1

Column: 7107888.f2.docx-0-MNC
Genes (30): BCL10, BCL2A1, BCL2L11, BHLHE40, CCR2, CCR7, CD2, CD8A, CIART, DUSP4, DUSP6, HEY1, HLA-B, ID2, KLF4, MAP2K3, MCL1, NR4A2, PELI1, PPP2R2B, PRDM1, RIPK2, RXRA, SPRY2, SPRY4, TNFRSF10B, TUBA1A, UBC, UBE2S, UBE2V1

Column: 7107888.f2.docx-0-Degree
Genes (30): BCL10, BCL2A1, BCL2L11, BHLHE40, CCR2, CCR7, CD8A, CEBPD, CRY2, CRYAB, DUSP4, DUSP6, EPHA2, FKBP5, HLA-B, ID2, KLF4, MAP2K3, MCL1, NR4A2, PRDM1, RIPK2, RXRA, SPRY2, TNFRSF10B, TUBA1A, TXNRD1, UBC, UBE2V1, WEE1

Column: 7107888.f2.docx-0-EPC
Genes (30): BCL10, BCL2A1, BCL2L11, BHLHE40, BTN2A2, CCR2, CCR7, CD2, CD8A, CEBPD, CRY2, FKBP5, HLA-B, ID2, KLF4, LAMP3, MAP2K3, MCL1, NR4A2, PRDM1, RIPK2, RXRA, S1PR5, TNFRSF10B, TUBA1A, TXNRD1, UBC, UBE2S, UBE2V1, WEE1
